Paper: PMC13740306
Source: Rummagene, which extracts columns of genes from supplementary tables. Genes are given as human symbols even where the study used another organism, and not in the table's order.

Column: 41420_2026_3452_MOESM2_ESM.xlsx-CNS3_vs_CNS1-Gene
Genes (314): KDF1, CD84, EXOSC7, MTMR7, RHOB, REG1A, TRIP6, ACSF3, MYL5, FASTKD5, ZNF732, PTCHD1, CEACAM16, EIF3M, PDCD4, TAB2, RBPJL, SKAP1, CPQ, CEBPG, BSDC1, SACK1C, IL32, TGFBRAP1, TMEM26, SAT2, HCN4, KCNC2, COPZ2, HACL2, CIB2, DLGAP3, KRT2, BHMT, PLEK2, RASSF1, PRKAR1B, NPFFR1, AQP3, RNF225, GNL3, GFI1B, ZDHHC22, OR10G7, SPRY4, CASR, TMPRSS6, TFRC, CFAP144, CCDC28A, TAL2, CEP170, SLC5A2, DDX52, TARS1, ADAMTS16, C8B, TNFRSF17, MID2, ENHO, GTSF1L, IST1, CDC50A, TCL1A, CAPZA2, ROR1, PALMD, CCR8, RBM24, BMERB1, CTNND1, ADORA1, SPACA5, DECR2, KCNN2, MSLN, VAV2, EFNB2, ELOVL2, S1PR3, CHRNA10, KCNH1, CSDE1, AAMP, KRT83, CASP14, CLEC3B, NMD3, AIMP1, SCNN1B, SREK1IP1, CHI3L2, FKBP1B, THSD1, SLK, GLRX2, PSMC2, HPGD, GASK1A, LBH, HINT2, UCHL1, NRIP1, NINJ2, PGBDF, WDSUB1, GDA, GDPD2, USPL1, AKIRIN2, KCNK3, EPHA3, TIMM23, CTSH, OR2J1, UBE2E1, COL27A1, RTL8C, TUB, LTB4R2, VSTM2B, OAZ2, RP2, GCNT3, SLC29A4, SPON2, SPMIP8, ATPAF2, SLC22A8, HEPACAM, GLT1D1, EHHADH, KRT1, TAF1D, INSM2, CD40LG, SELENOW, NOAZFP, ETNK2, CNNM1, H2BC5, B4GALT6, STARD3NL, FMO1, VAMP7, ZNF883, FBLIM1, VAT1, CACFD1, ARL5B, PMPCA, TCAP, LTB4R, LIPM, TMEM179, RIC3, CDH15, OR6B1, OR10J1, NDST3, OR1G1, C14orf132, SIX6, EGR1, OOSP4A, GET4, EFHD1, NNAT, ATG5, IFT20, NR2F6, CALB1, B3GNT9, TTC22, AIF1L, SNX3, TMEM132D, B4GALT4, ARPP19, PYGO1, OR5B21, SP6, STC2, ZNF800, MFHAS1, NDN, MMP11, MAP3K13, POLR3E, UFM1, COX6A2, CAVIN1, ZFP57, PPP1R2C, C3orf70, NT5C3A, ELOA2, WDR48, NGF, VSX2, H2BC26, DUSP23, ST8SIA1, CLEC19A, HUNK, CRLF1, FRMD1, SV2C, STX12, FXYD6-FXYD2, LRRC9, VAPA, EPGN, DCTN4, TMSB15A, TFG, TMEM213, SLAMF6, ZNF511, ZNF735, FXYD2, BCL2L2, APOF, DDX21, PPIAL4F, GLIPR2, ART5, KCNA2, ADRA1B, SEC61A1, H3-7, CYS1, PHF3, CADM4, TMEM98, TBK1, TMIGD2, TAFA5, GTF2B, HEY1, TRIL, ASS1, LAIR2, LIME1, RHBDL2, AFAP1, GABRP, TMEM151B, EDN3, ATP6V1C2, MYO1G, PLD5, CLUH, GPBP1, TM9SF3, VMO1, HBP1, KRTAP29-1, SEMA6D, NEIL2, COPS2, MIMS1, COL9A3, ELAPOR1, ZFYVE27, KLK3, BPIFB1, LRIT1, SHOC2, PWWP2B, ASCL5, TRAM1, RAD51AP2, C9, POLR3G, GSTM4, SUMO4, PNLIPRP3, NXPH4, CDC123, RIIAD1, RETN, FAM229A, CABCOCO1, EVI2A, HTN1, SPSB2, CRB1, GTPBP4, AARD, ATP6V1H, DENND10, TNFRSF19, TSLP, P4HA3, GOLGA6L6, PLEKHB1, GMFB, CDH12, CLEC2L, GDF10, RNMT, RHBG, LTBP1, PREX2, SLITRK5, RAB32, SPATA20, RNF114, YARS1, TACR3, SLC7A4, NUDT10, MCFD2

Column: 41420_2026_3452_MOESM2_ESM.xlsx-CNS3_vs_CNS1-ID
Genes (318): COPS2, GTSF1L, ROR1, IL32, CLEC19A, GSTM4, CTNND1, DLGAP3, HEY1, ARPP19, ELOVL2, GASK1A, CDC123, DDX21, VSTM2B, PDE6G, SHOC2, FBXO27, GTF2B, GLRX2, ENHO, LBH, AARD, H2BC26, GPBP1, TNFRSF17, ZNF735, DECR2, CDH12, SP6, RHOB, KRT1, MCFD2, C8B, EDN3, NXPH4, TCL1A, CD84, LRRC9, B3GNT9, CAVIN1, RBM24, FBLIM1, GDPD2, AFAP1, TMEM151B, COL9A3, GCNT3, SELENOW, LIPM, WDSUB1, PDCD4, SLC7A4, MMP11, RBPJL, STARD3NL, CRB1, GET4, EPGN, THSD1, ZDHHC22, ADAMTS16, LTB4R, UFM1, HEPACAM, ELOA2, ELAPOR1, GNL3, COX6A2, KRT83, OR5B21, PALMD, PMPCA, KRT2, GDF10, DUSP23, ATP6V1C2, UCHL1, TRIL, ATP6V1H, RETN, EGR1, TMPRSS6, TM9SF3, PLEK2, NT5C3A, CD40LG, ZNF883, ASS1, B4GALT4, TAL2, HBP1, NDST3, B4GALT6, KLK3, HACL2, ZNF732, ARL5B, FXYD2, TFG, YARS1, P4HA3, NGF, FKBP1B, SPATA20, TMEM213, RAD51AP2, TUB, KRTAP29-1, CIB2, BSDC1, MAP3K13, CASR, GFI1B, ST8SIA1, OR2J1, EVI2A, RIIAD1, CADM4, VAPA, COPZ2, AIF1L, EPHA3, C9, RHBG, CLEC2L, SLAMF6, C14orf132, OR1G1, AQP3, HPGD, FXYD6-FXYD2, ATPAF2, PYGO1, POLR3G, SLC29A4, PRKAR1B, TAB2, CRLF1, AKIRIN2, CHI3L2, SCNN1B, CACFD1, NEIL2, NINJ2, TMEM98, ZFYVE27, PREX2, CCR8, SEMA6D, SEC61A1, PSMC2, OOSP4A, CABCOCO1, ZNF511, LRIT1, GLIPR2, DENND10, MTMR7, VAT1, GABRP, LTB4R2, EHHADH, VAV2, MIMS1, RAB32, TGFBRAP1, TNFRSF19, BMERB1, TSLP, CDC50A, TARS1, STX12, REG1A, ZFP57, NNAT, PNLIPRP3, MIURF, PPP1R2C, RIC3, GMFB, KCNH1, C3orf70, SKAP1, GLT1D1, ATG5, AAMP, SIX6, ETNK2, TMEM179, RTL8C, CTSH, CFAP144, LAIR2, CASP14, SLC22A8, SLK, KCNN2, CPQ, CEBPG, MFHAS1, PTCHD1, CAPZA2, CLEC3B, MYO1G, GOLGA6L6, NOAZFP, EFHD1, NPFFR1, TMSB15A, POLR3E, GTPBP4, VSX2, TAF1D, NRIP1, FRMD1, OR10J1, RNF225, TRIP6, RP2, PLD5, PPIAL4F, COL27A1, NUDT10, OAZ2, RNMT, TMIGD2, EXOSC7, PWWP2B, TIMM23, TACR3, SPON2, SPSB2, MID2, FASTKD5, TFRC, EFNB2, MSLN, BHMT, TCAP, SAT2, CCDC28A, WDR48, CLUH, RASSF1, H3-7, ADORA1, KCNC2, SPACA5, UBE2E1, NR2F6, PGBDF, SPRY4, HINT2, ACSF3, HTN1, DCTN4, CYS1, TTC22, BCL2L2, TBK1, SREK1IP1, SACK1C, CNNM1, INSM2, H2BC8, SLC5A2, OR10G7, TRAM1, CEP170, VMO1, SLITRK5, AIMP1, RHBDL2, NDN, KCNA2, IFT20, CHRNA10, LTBP1, VAMP7, S1PR3, CEACAM16, MYL5, LIME1, NMD3, STC2, RNF114, H2BC5, CSDE1, PHF3, SUMO4, HUNK, TAFA5, HCN4, ZNF800, SPMIP8, PLEKHB1, FMO1, OR6B1, KDF1, CALB1, DDX52, KCNK3, ADRA1B, BPIFB1, IST1, FAM229A, SNX3, APOF, GDA, ART5, SV2C, ASCL5, CDH15, USPL1, EIF3M, TMEM132D, TMEM26

Column: 41420_2026_3452_MOESM2_ESM.xlsx-CNS_Relapse_vs_CNS1-ID
Genes (313): LRRC20, WDR81, PGLYRP2, ARHGAP5, DENND3, TMPRSS6, CNR2, PLAAT3, GLIPR2, GALNT6, DYNLT1, CARD19, GTSF1L, NPIPA2, ANTXRL, PRAC2, PRAC1, CAPZA2, CT45A1, TMEM179, UXS1, PLA2G2C, EFNA1, PTHLH, NPTX2, JOSD2, PTCHD1, CASP14, MCRIP2, FRAS1, KHK, TRPM5, C8orf34, CXorf49, HOXB4, NEIL2, CLCA4, ACOT4, IL36B, FOXD4L5, MGME1, CD27, TMEM250, XKR4, SLC6A3, BCCIP, OSER1, FAM89B, CHPF, SLK, GDF10, ARRDC3, LRRC31, PMEL, SIT1, PLEKHG1, DPEP2NB, DEFB132, EN2, NDST3, CFAP144, OR1E1, COL9A3, C19orf84, TMEM187, HDIP1, NKX2-3, SYCE1L, MCRIP1, C14orf132, TMEM184A, GBX1, CCNB1IP1, ITM2A, PCDHB8, SLC35F4, NPC2, DUSP6, NDUFS4, CHRNB3, A1CF, RTL6, DDHD2, STX19, TRAF3IP2, DRD5, KCNC2, SIRAL2, PFDN2, SLC16A12, ADAMTS16, SLC25A20, TAS2R42, SKAP1, LIMD2, SLC29A4, TMIGD2, SNAPC1, C1orf146, CXorf49B, AQP3, LOC124900192, SELENOW, RPF2, DCTN3, BTNL9, KLHL21, ABCA12, BMP3, LAPTM4A, ZNF883, BIN1, ATP2A3, NOS1, NDST4, TBC1D10C, TMEM121B, SMDT1, PLEKHB1, ATP6V0A4, GFRA1, POPDC3, KCNA2, FGF2, MRPL13, S1PR1, FRMD7, MFHAS1, CORO1B, CYP4A11, PALS2, PGM2L1, CSRNP3, MMP11, FAT3, RGL4, CCND2, QRFPR, GPR157, MFNG, LCN8, GABRA2, PMAIP1, CACFD1, ADK, NDUFB7, TAFA5, ARSJ, HSD17B11, SEMA6D, DAPL1, APOH, DENND2D, CORO1A, ABCA4, GPR149, EPPIN, RING1, TMEM213, NUDT22, POLR3G, ZNF524, PARP10, NT5M, BBS5, RSL24D1, MRGPRF, DNAI3, KRT27, REG1A, SHISAL1, GHRH, LPXN, PNLIP, LEPROTL1, MRPL53, KRT14, ITPRIP, SFRP2, EVI2A, IFI27L2, MUC3A, LIME1, DGKQ, CYLC1, PRMT7, CBLN4, TLL1, B4GALT2, METTL27, TSR3, PLCH1, B4GALT5, CAPN5, RGMB, DNAH17, BLOC1S1, UCHL1, LRIT1, TM2D2, A1BG, ZNF423, CDPF1, PKIA, KRTAP29-1, MGLL, ANXA8, CACNA1E, RTN4RL1, HOXA2, RIPPLY1, TPO, MRPL41, APOBEC4, NEGR1, PLD5, SLITRK5, SETD6, RASSF7, C1orf122, ZNF552, CARD6, ARMS2, HDGFL1, QKI, HINT2, FCN2, OR2G2, SCGB1D4, CREB3L3, TMEM150C, MACROD2, PSD4, C1QL3, GGA2, GPRIN2, AGAP2, TCP11X2, OTOS, SLC22A8, HOXA4, RBFOX3, CRIPTO, MXD1, SPATA22, UBE2E1, GIPC1, GRAP, HDHD5, ZNF208, KRT2, ZMAT5, NINJ2, HOXB3, MC5R, RAB11FIP1, HEPACAM, TFAP2B, SPATA19, PPIAL4F, KRT10, ABHD8, TMEM114, HOXA3, MARCHF2, RASA4B, CDYL, VAT1, PHACTR3, LIPM, XG, LAYN, NLRP8, PTPRCAP, POU2AF2, CACNA1I, MROH2B, TMIGD3, SALL3, H2BW2, DIO3, GSG1L2, RAB9A, MYF6, MUC7, MRPL54, TWF2, ORAI2, DHRS7C, PLA2G3, HOXA6, RAB32, ZBTB22, BAG4, GREB1L, FBXL15, BRDT, CYP7A1, SELENON, PNMA8A, EGR4, CSMD3, MYH13, C8orf74, NFIL3, DNMT3B, TGFBRAP1, PTPRT, FAM43B, PROKR1, QPRT, SAGE1, OR1E2

Column: 41420_2026_3452_MOESM5_ESM.xlsx-Sheet1-Gene
Genes (10): HPRT1, ADAP1, ICAM1, ALCAM, SKAP1, CCNB1, NFATC1, HINT2, ICAM2, VCAN
